Source: Rummagene, which extracts columns of genes from supplementary tables. Genes are given as human symbols even where the study used another organism, and not in the table's order.

Genes (45): ADAMTSL5, ALX4, BCL2L10, CARD10, CCDC125, CDK18, CDKN2B, DLK1, DYM, FARP1, FCRLB, GAS2, GFPT1, HBA1, HBA2, HOXA9, HP, ITGB7, KCNS2, KISS1, LDHAL6A, LECT2, MAN1C1, MRGPRX4, MRPL43, PADI3, PCSK1N, PERP, POLD4, PON3, PRKD3, PTAFR, RGS19, SLC1A2, SLC22A11, SNRPA, SOCS1, SOX30, SPON2, SYNE2, TEKT4, TLE5, TMEM38A, TNFSF13B, VDAC3
Column: pone.0107055.s003.xlsx-Sheet1-Unnamed_5
Caption: 50 CpG loci, based on p-value and sorted by fold change, are shown in **Table S3**  Differentially methylated CpG sites in IPF fibroblasts versus normal commercial line fibroblasts. (XLSX)  Click here for additional data file

Genes (46): ADAMTSL5, ALX4, BAZ1A, C2, C9, CARD10, CDKN2B, CHRNA7, CNOT12, COL18A1, COL19A1, DAW1, DYM, EDARADD, GPR21, HAS1, HK1, HNF1A, HOXC4, HOXD10, IL21R, KCNMB1, LAX1, LENEP, LMTK1, MCAM, MGMT, MORC1, NDUFA3, PRKCG, PSCA, PTAFR, R3HDML, RFX4, RREB1, SEMA3B, SLC1A2, SLC22A11, SLC6A4, SOX2, SPACA4, SYN3, TMEM38A, TRIOBP, VDAC3, YIF1B
Column: pone.0107055.s002.xlsx-Sheet1-Unnamed_5
Caption: methylated CpG loci, based on p-value and sorted by fold change, are shown in **Table S2**  Differentially methylated CpG sites in IPF versus patient-derived nonfibrotic fibroblasts. (XLSX)  Click here for additional data file

Genes (44): APLP1, C1QA, C2, C5, CCL16, CCL26, CCL3, CCL8, CMTM5, COL6A3, COMP, CRHBP, CRISP2, CSF3, CXCL6, HAS1, HPX, IGFBP2, IL17A, IL36G, IL36RN, IL38, LECT2, LGALS8, MFAP5, MMP17, MMP3, MMP7, MSMB, NTNG2, OVGP1, PI3, POSTN, PRG4, PROM1, SCRG1, SFTPB, SMOC2, SPON2, SPP2, TAC1, TIMP3, TNFSF13B, WNT7B
Column: pone.0107055.s006.xlsx-conceptList_1-Unnamed_1
Caption: Enriched Concepts From Genes Hyper- or Hypomethylated in IPF Fibroblasts Compared to Nonfibrotic Control Cells. (XLSX)  Click here for additional data file

Genes (33): AIF1, ALX4, C1QA, C2, C5, C9, CCL16, CCL26, CCL3, CCL8, CDKN2B, CHRNA7, CXCL6, CYP4F11, DLX5, F11R, FCER1G, GATA4, HLX, HOXD8, IL17A, IL36RN, IL38, ITGB6, KRT1, LDB3, LHX4, LY86, NKX3-1, PTAFR, SHOX2, SIX6, SOX2
Column: pone.0107055.s006.xlsx-conceptList_1-Unnamed_5
Caption: Enriched Concepts From Genes Hyper- or Hypomethylated in IPF Fibroblasts Compared to Nonfibrotic Control Cells. (XLSX)  Click here for additional data file

Genes (110): ACP4, ADAMTSL5, AKR1C3, ALDH1A3, ALX4, ARHGAP9, ARSB, BCL2L10, BNC2, BOLL, C5, C9, CAPN2, CARD10, CBX2, CCDC87, CCL16, CDH13, CDK18, CDKN2B, CERS2, CIAO1, CNOT12, CYB561, CYP4F11, DLG1, DLK1, DNAJC15, DTNBP1, DUSP22, DYM, ECHDC3, EDARADD, EIF3I, F7, FAM110A, FANCE, FCER1G, FCRLB, FMO3, FOXP2, GAMT, GPR143, H2AC14, HOXC4, HOXD10, HP, IFI16, IL4I1, ITGB7, KCNMB1, KCNS2, KISS1, KLK10, KLRB1, KRT4, LECT2, LENEP, LGALS3BP, LGALS8, LGI1, LPP, LRRC32, MADD, MFAP5, MID1, MMP7, MRPL43, MS4A3, NINJ2, NOTCH4, NRAP, ODAPH, OLFML2A, P2RY6, PAK2, PCDH12, PCDHGA12, POLD4, PRKCG, PTAFR, RASL10A, S100B, SDC4, SEMA3B, SLC1A2, SLC22A11, SLFNL1, SNRPA, SORD, SORL1, SPNS3, SPON2, TAC1, TAS2R13, TEKT4, TFPT, TGIF2, TMEM119, TMEM134, TMEM38A, TNFSF13B, TSC2, TTC12, VAMP8, VDAC3, VEPH1, VPREB3, VSTM1, ZNF514
Column: pone.0107055.s004.xlsx-Suppl_Table_3-Unnamed_1; pone.0107055.s004.xlsx-conceptList_2-Unnamed_1
Caption: groups of differentially methylated CpG loci, 125 were identified to be shared (listed in **Table S4**)  Differentially Methylated CpG Sites in Common When IPF Cells Were Compared to Both Control Groups. (XLSX)  Click here for additional data file

Paper: PMC4162578
